Paper: PMC3757565
Source: Rummagene, which extracts columns of genes from supplementary tables. Genes are given as human symbols even where the study used another organism, and not in the table's order.

Column: v1.xml-Table_1-Percentage
Genes (5): CDH5 CD34 CSF1R PTPRC CASP3
